Gene lists read by software from the paper's tables and supplementary files (Rummagene). Names were converted to human gene symbols, whatever the organism studied; row order is not kept.

Genes (20): CKM, HP1BP3, PSMB7, FTMT, PTER, PSMB4, CASP3, PFN2, CTSC, COL22A1, ADD3, TPM1, KLHL24, NDUFA9, ATP5MK, CAPG, MYH7B, PPID, KRT17, SRSF2
Column: v1.xml-Table_2-Human_Ortholog

Paper: PMC6193558
